Paper: PMC10132967
Source: Rummagene, which extracts columns of genes from supplementary tables. Genes are given as human symbols even where the study used another organism, and not in the table's order.

Column: 41586_2023_5937_MOESM9_ESM.xlsx-immuno_ecDNA_list-ecDNA_immunomodulation_gene
Caption: greater diversity in maximum copy number than did non-ecDNA fsCNA (copy number variance = 68**7**)  This file contains a list of immunomodulatory genes used in this study
Genes (78): CTNNB1, PLAU, CCL21, MCM7, CA9, PRSS55, CSF3, SERP2, BCL2A1, PTGER4, CCL19, ANGPT2, TMBIM4, SRRT, IFNG, ADA, TREM1, SRC, FOS, ST8SIA2, MMP9, MSR1, LCP1, CCR7, ANXA7, BCL6, MMP1, EGFR, CNMD, CYP3A4, THPO, TYK2, STAT3, RB1, CIB1, RARA, KRAS, SMARCA4, HTR2A, TRPC6, FKBP10, HRH4, RECQL, IL22, TOB1, PDE4A, BCL3, ORMDL3, MFGE8, PGR, SDC4, CIITA, SOCS1, HSPH1, GRIP1, MMP12, SLPI, ICAM1, CCR4, MYB, CNOT7, APOE, INS, SLCO1A2, CYP3A5, TNFSF11, ERBB2, CD40, DEFB103B, SYK, MYC, ICAM5, RFXAP, PTP4A2, APOC1, TNFRSF11B, IGF2, RGMA

Column: 41586_2023_5937_MOESM10_ESM.xlsx-Oncogenes-Gene
Caption: intervals that are known to associate specifically with Barrett’s oesophagus and EAC (Supplementary Table **8**)  This file contains a list of oncogenes used in this study
Genes (1015): PTPRC, OTX2, INTS1, CDH11, FANCF, FGF3, RIOX2, SRSF2, ERBB2, BCL11A, GPR132, NR4A3, DEK, DNAH7, LIN28B, TRIM27, NRAS, DPPA2, ATIC, SRSF3, ZNF268, CBLL1, BAIAP2L1, HAX1, PRKAR1A, CDKN2A, YEATS4, NINL, TRIM28, UBE3C, ELN, GOLGA5, TFRC, EMSY, STRA6, GREM1, UHRF1, AGAP2, RET, CRTC1, EEF1A1, CTBP2, MNAT1, MEIS1, S100A7, PRDM9, CCNB2, TSPY1, TGFB1, HMGA1, CDON, ELK4, FHL2, KDM5B, DLX5, BLK, ARHGEF5, SMARCB1, NCOA2, EML4, H4C9, YES1, HRAS, BOC, FBXW7, CAD, ROS1, TWIST1, NPM1, MACC1, CLTC, ILK, MPL, RUMY1, ETV4, BCL6, JUND, GATA4, FGF10, TRIB1, CD74, CDK8, ID1, CD79A, SCN10A, RGL4, PCDH17, ZIC2, PRKCI, NANOG, FUS, CYLD, MYB, RUNX1, FOXA1, CFLAR, HOXA1, AKAP13, CIITA, ERBB3, CRLF2, SKIL, CDX2, CRISPLD1, PTK2B, GOLPH3, GNAI2, ARID2, STK11, GATAD1, ETS2, TSC1, PRR4, PHOX2B, SART3, SETBP1, GRM1, RAP1A, GPM6A, KLF4, CYGB, BIRC2, MCF2L, SBSN, ALDH2, WWTR1, BARD1, TNS4, STAT3, AKT2, UBE2C, COPS3, EIF5A2, RPL10, IDH2, INPPL1, MERTK, TEC, MAGEA11, CRKL, GALNT10, CTSZ, HOXA11, WNT10B, CREBBP, BCL9, RAB23, CDC25C, SEPTIN6, BCR, ELL, MLLT3, SH3GL1, MTCP1, LCP1, DSG3, DIS3, ZNF217, MCTS1, WAS, ETV3, DNPH1, SSX2, TSPAN1, KLF5, MUTYH, CIP2A, RAD21, ALDH1A1, FANCD2, UBR5, MYH11, TBX2, CHN1, GMPS, FGFR2, LSM1, SMR3B, CAV1, CENPW, MET, MECOM, LIN28A, PDGFRB, SUZ12, CAPG, PAK5, CARS1, SDHD, DAXX, RASSF1, NUTM2A, PTTG1, FGFR3, FGF5, MYH9, BAX, MYC, ZFAND4, TXN, KSR2, H3C2, FHIT, SKI, PARM1, KDR, CCDC102B, MDM2, BRD3, IL21R, ZNF384, CBL, CCDC28A, P2RY8, CCND3, HOXA9, ZRSR2, CXCR4, ACVR2A, ASCL1, FCGR2B, EPS15, IL6ST, EIF4E, FOXO1, LAMTOR5, DUX4, NCOA3, GNA12, ADGRF1, ATP2B3, RING1, RUNX1T1, KTN1, ACVR1B, BIRC5, EIF3I, JAK2, COIL, TRIB2, AKIRIN2, HOXC13, TNFAIP3, BANP, POT1, MLLT10, TNFRSF17, SOX5, ID2, SIRT6, NFIB, PDGFB, MAFB, SEPTIN9, FES, MUC1, BRCA1, TBC1D7, RHO, ARAF, OMD, CBLB, STIL, CDKN1B, ITK, CTTN, ERGIC1, SNAI1, CSF1, RIT1, SUFU, SMARCE1, SKP2, MUC6, KAT6A, SDHC, SYT1, CALR, GATA2, LHFPL6, FOXM1, NF1, KDM5C, TP63, TPM4, TYMS, KLK2, WNT3, SNCG, PAX3, PRMT5, ELF3, CBFA2T3, ERBB4, EZR, GATA1, S100A8, MBD1, RNF43, PA2G4, PML, SRSF1, ALK, BIRC3, CYP24A1, NIPBL, MLLT1, TLX1, RBM14, MLANA, ECHS1, KCNQ3, FLT3, SACK1D, LRIG3, YY1AP1, CD1A, SNX29, TFPT, AR, SLC12A5, KDM2A, FOXQ1, SETDB1, YWHAG, ECT2L, TFG, PPM1D, NOTCH4, DDX10, IGF2, MOS, CARD11, MFNG, LIFR, HSPA5, ERG, CHD1L, DPPA4, SLC45A3, GNAQ, DDX5, NUP214, BCL9L, FOSL1, CTNNB1, TBL1XR1, FOXG1, PRKCE, TFEB, TKTL1, NOTCH2, MRE11, SPAG9, BCL2A1, PRDM13, PDGFRA, TRIM32, CABIN1, CHIC2, AKAP9, RPN1, MAF, RAB8A, PTK7, IKZF1, ABL2, PCSK7, E2F5, ARID1B, PCM1, UCHL1, IRF2, STYK1, TSHR, CUL7, PLK1, POU5F1, EXT2, PAX4, AFF1, INTS2, CCND1, PIM1, NACA, KIF14, BMPR1A, CXCL3, EPHA3, ARID1A, CREB3L2, MSH2, MYD88, CDK12, SF3B1, HEY1, CDK6, RANBP17, ETV5, TRIM8, NAAA, BCL2L12, CDC6, FOS, KDM5A, PIR, NUP98, ABCB1, BCL10, RPL22, FH, FSTL3, CCND2, PIM2, PRDM6, GAB2, CBLC, CSF1R, STMN1, DDX6, SREBF1, KLF2, TRPA1, HOOK3, VEGFA, SMURF1, RAD51B, YWHAQ, TLE1, INTS8, CD79B, SS18L1, TPR, KIT, YWHAZ, TRAF7, CCNL1, HOXA13, PTMA, FGFR4, LMO2, CREB3L1, FGF8, SQSTM1, IL2, KLF8, FIP1L1, CXCL1, PLAC8, SCN3A, MIEN1, SET, CNR2, IDH1, MLH1, ESPL1, NKX2-1, PAX7, EWSR1, RASA1, LIN7A, ARHGEF2, YWHAE, HNRNPA2B1, RBM15, GSK3A, SOX2, JAK1, MEFV, HMGN5, OLR1, PTP4A2, VAV3, TCEA1, NAV3, RFC3, GMNN, EVI5, HOXD11, MTDH, CAMK1D, COX6C, PPP1R14A, CDK4, MITF, PMS1, BRIP1, PTP4A3, TP73, POU2AF1, TGFBR2, FANCC, RAB22A, DCUN1D1, LRRK2, EBF1, WAPL, KIF5B, SALL4, CDK14, WNT2, TERT, FUBP1, TCF7L2, LHX1, CDKN1A, PRDM8, MACROD1, EIF3E, PLAG1, FZD2, PIK3R1, WIF1, TBX3, GRK3, MAX, INTS7, FBXO11, SEC62, INTS5, YAP1, SS18, EXT1, BCL3, SGK1, LASP1, MAS1, PPP2R1A, BRF2, PITX2, PTTG2, AFDN, AXIN1, MLLT6, TSC2, LYL1, EPCAM, TCL1A, ARID3A, AHCYL1, PADI2, RHOC, PAK1, HES6, SIRT1, PRF1, PCLAF, TRAF6, GNA13, ZBTB7A, RPL23, MTMR9, FOXP1, ANP32D, HERPUD1, TP53, GAS7, SBDS, NME1, ATRX, RAB18, BMP7, CDC5L, YBX1, SMO, GPC3, VTI1A, CBX8, GFI1, E2F3, MCC, SRC, ADAM9, LETMD1, SOCS1, IRS2, ZNF331, CDC25A, ECT2, ELK3, FEZF1, REL, GATA6, NFE2L2, ATM, ZNF521, SDC4, TYRP1, AGFG1, VIM, MYCN, CAMTA1, SPI1, CEACAM6, ZFHX3, EP300, TTL, SDHB, RALGDS, PRKCA, BAALC, TOP1, TCL1B, NCOA4, CSF3R, TBC1D3C, BTG1, CCDC6, ZMYM2, TREH, CHCHD7, KMT2A, PLAGL2, ELK1, APC, MN1, ELAVL1, COL1A1, OLIG2, PALB2, KLF6, INTS4, PDE4DIP, MSN, CDKN3, TNFRSF14, GLI2, MAPRE1, EZH2, ERCC2, LDHB, JUP, NFKB2, LMX1B, KCNJ5, CDKN2C, TPD52, NUTM1, SRGAP3, DUSP12, NEDD4, PELP1, ATF1, MSI2, MAP3K1, SLC3A2, PIK3CA, TENT5C, KMT2C, HDGFL2, THRAP3, H3-3A, RBMY1A1, INSYN2B, HSPA1A, PHF6, CD274, PBX1, DNM2, IGF1R, PTCH1, SWAP70, LEF1, NONO, SH2B3, ETV6, MAP2K7, FNDC3B, MCL1, BCOR, PAFAH1B2, THRA, TPM3, KIAA1549, AFF3, PMS2, MSH6, FANCG, CEBPA, HSPA4, FGF6, CUL4A, DDIT3, PRDM12, B2M, FNBP1, FEV, YY1, FLI1, BLM, ERAS, PTEN, WT1, XIAP, AXL, MYCL, PTTG1IP, SAG, MPST, HDAC1, CNTN2, CD24, SPARC, CRTC3, HOXC11, RPL5, PBK, RAC1, PPP1R10, NSD2, XCL1, RRAS2, CASP8, FANCA, CEP43, MAP2K2, SOX4, RHOA, PAX2, CT45A1, TCP1, ETS1, RGR, ATF3, CDH1, CDH17, NEDD9, GALR2, PICALM, NCOA1, MMS22L, RARA, BRD4, INTS3, SIN3A, ATP1A1, SATB1, NIN, VAV1, C3orf62, MSI1, CXCL2, SSX4, GNAS, GPM6B, NT5C2, RMI2, PTP4A1, LCN2, ZBTB16, TFCP2, VAV2, LMO4, GFI1B, EVI2A, PAX8, CROT, ERCC4, PRCC, SLIT2, PBRM1, EEF1A2, AIMP2, EIF4A2, CCNE1, DUSP26, RAP1GDS1, BCL2, NDRG1, SIX1, NTRK3, MMP12, SERTAD1, IKBKE, MAP3K7, SPRY2, S100A4, KDM6A, ARNT, RERE, CLTCL1, HLF, STAG2, TCF12, CTNND2, AGRN, TINCR, CCSER1, FASN, TBC1D15, TRRAP, HNRNPA1, GLO1, ARHGEF12, MST1R, ABL1, TET2, HAS1, TAC1, AHI1, FDPS, TCF3, WRN, ZNF703, TRIO, USP22, CBFB, JAK3, SPART, XPA, STAT5B, WDCP, CSF3, RB1, PRDM1, CNOT3, PIGU, BMI1, CBX7, CUX1, LPP, BRCA2, CCNB1IP1, BCL11B, CIC, PRDM16, HSPB1, URI1, TMEM140, HIP1, JUN, CHIC1, NSD1, PLXNB1, TNFRSF1B, CREB1, MAML2, ABI1, NUMA1, RBM3, NF2, LMO3, TFE3, ASXL1, GPHN, BCL2L1, CKS1B, CRK, MLF1, LCK, ELF4, NUAK2, NOTCH1, SETD2, GNA11, CCN2, SRSF6, FANCE, USP6, TAL1, FRAT1, TRIM33, USP4, WNT10A, JUNB, MAFA, IL7R, ERCC5, GPATCH8, PRDM15, CDK1, MEF2C, ERCC3, PATZ1, TLX3, TBC1D3, EPHA2, MFHAS1, MDM4, SSX2B, WNT1, GATA3, AURKA, TAL2, ADAM28, PIWIL1, SLC34A2, CDC73, RRAS, POLQ, HOXD13, NET1, NSD3, PPP1R13L, MEN1, GLI3, LMO1, MBD6, HMGA2, SMAD4, BCKDHB, MRAS, TRIP6, RAF1, PIM3, MAP3K8, CACNA1D, BCL7A, ITGA3, HHEX, MRTFB, TRIP11, EN2, RAB11A, BUB1B, FGFR1, PRAME, TGM3, IRF4, MALT1, SERTAD2, FGF4, E2F1, CSNK2A2, PARK7, TBC1D1, EGFR, AKTIP, PSIP1, RSF1, KAT6B, ROCK1, IFNG, KRAS, DCD, CHL1, FGR, AKT1, WNT5A, MSH3, CHD4, XPC, LAPTM4B, ETV1, TAF15, XPO1, PDZK1IP1, ASPSCR1, MTOR, VHL, GLI1, CANT1, IGF2BP1, PRDM10, GOPC, FYN, DDHD2, MLLT11, MAP2K1, TAF1, ARHGEF1, PAX5, COPS5, TACSTD2, MAP2K4, ZNHIT6, SERTAD3, SMARCA4, FOXL2, CSNK2A1, H3-3B, RINT1, U2AF1, PTPN11, MRTFA, TSHZ3, RUNX3, TMPRSS2, DICER1, CRYAB, PTCH2, BAP1, DDB2, EEF1D, NTRK1, JAZF1, ACSL3, PER1, MUC4, PDGFA, SFPQ, TALDO1, CHEK2, SSX1, ENTREP3, RECQL4, SPATA4, CCN4, EPS8, KDM4C, ACTN4, ENTPD5, PBX2, PSMD10, HOXD9, MED12, DNMT3A, MCF2, CDK5R2, PPARG, CCNB1, AQP1, SYK, PRDM14, BRAF
